Paper: PMC12658643
Source: Rummagene, which extracts columns of genes from supplementary tables. Genes are given as human symbols even where the study used another organism, and not in the table's order.

Column: ao5c10215_si_001.pdf-14-C9
Genes (5): BBS9, C12orf57, C4A, C6, C7

Column: ao5c10215_si_001.pdf-14-C18A
Genes (6): BBS9, C2, C5, C6, C7, C9

Column: ao5c10215_si_001.pdf-32-C6
Genes (5): C12orf57, C2, C3, C5, C6

Column: ao5c10215_si_001.pdf-32-Mn1
Genes (6): C12orf57, C2, C3, C4A, C5, C6

Column: ao5c10215_si_001.pdf-38-Atom_1
Genes (9): C2, C3, C4A, C5, C6, C7, C9, MIEN1, POLR3F
